Source: Rummagene, which extracts columns of genes from supplementary tables. Genes are given as human symbols even where the study used another organism, and not in the table's order.

Genes (13): B2M, CD68, IFNA1, IFNB1, IFNG, IL1B, IL6, IRF3, PPARG, TGFB1, TLR4, TLR7, TNF
Column: Data_Sheet_3.DOCX-0-SYMBOL; Data_Sheet_3.DOCX-1-SYMBOL
Caption: rank metric scores and 11/13 genes in the females with positive rank metric scores (**Supplementary Table 2**)  GSEA analysis of inflammatory genes in females (EtOH v Control)  Click here for additional data file

Paper: PMC9131098
